Paper: PMC7850694
Source: Rummagene, which extracts columns of genes from supplementary tables. Genes are given as human symbols even where the study used another organism, and not in the table's order.

Column: medi-100-e24435.nxml--Rank_methods_in_cytoHubba
Caption: their associations at the protein level (Fig. 4A). As shown in the PPI network, **1**  Top 10 genes by nine ranked methods respectively in cytoHubbaEPCSSTPRLVIPBRS3SLC2A2AVPR1BGDNFCHRM2UCN3HRH4
Genes (11): EYA1, GDNF, HRG, KRTAP19-6, KRTAP19-7, KRTAP20-3, KRTAP3-2, MCC, PRL, SLC2A2, SST

Column: medi-100-e24435.nxml--Unnamed_2
Caption: their associations at the protein level (Fig. 4A). As shown in the PPI network, **1**  Top 10 genes by nine ranked methods respectively in cytoHubbaEPCSSTPRLVIPBRS3SLC2A2AVPR1BGDNFCHRM2UCN3HRH4
Genes (10): CHRM2, EYA1, GDNF, MYF5, PRL, SLC2A2, SPAG6, SST, TAAR9, VIP

Column: medi-100-e24435.nxml--Unnamed_3
Caption: their associations at the protein level (Fig. 4A). As shown in the PPI network, **1**  Top 10 genes by nine ranked methods respectively in cytoHubbaEPCSSTPRLVIPBRS3SLC2A2AVPR1BGDNFCHRM2UCN3HRH4
Genes (10): BRS3, CHRM2, EYA1, GDNF, PRL, PROZ, SLC2A2, SST, TEX11, VIP

Column: medi-100-e24435.nxml--Unnamed_4
Caption: their associations at the protein level (Fig. 4A). As shown in the PPI network, **1**  Top 10 genes by nine ranked methods respectively in cytoHubbaEPCSSTPRLVIPBRS3SLC2A2AVPR1BGDNFCHRM2UCN3HRH4
Genes (10): EYA1, GDNF, HOXA11, MYF5, PRL, SLC2A2, SPAG6, SST, TAAR9, VIP

Column: medi-100-e24435.nxml--Unnamed_5
Caption: their associations at the protein level (Fig. 4A). As shown in the PPI network, **1**  Top 10 genes by nine ranked methods respectively in cytoHubbaEPCSSTPRLVIPBRS3SLC2A2AVPR1BGDNFCHRM2UCN3HRH4
Genes (10): DCX, EYA1, GDNF, GFRAL, HOXA11, NPVF, PRL, SLC2A2, SST, UCN3

Column: medi-100-e24435.nxml--Unnamed_6
Caption: their associations at the protein level (Fig. 4A). As shown in the PPI network, **1**  Top 10 genes by nine ranked methods respectively in cytoHubbaEPCSSTPRLVIPBRS3SLC2A2AVPR1BGDNFCHRM2UCN3HRH4
Genes (10): ASB5, EYA1, GDNF, HOXA11, PRL, RAD21L1, SLC2A2, SMC1B, SST, TRIML1

Column: medi-100-e24435.nxml--Unnamed_7; medi-100-e24435.nxml--Unnamed_8
Caption: their associations at the protein level (Fig. 4A). As shown in the PPI network, **1**  Top 10 genes by nine ranked methods respectively in cytoHubbaEPCSSTPRLVIPBRS3SLC2A2AVPR1BGDNFCHRM2UCN3HRH4
Genes (10): BRS3, CHRM2, EYA1, GDNF, HOXA11, PRL, SLC2A2, SST, UCN3, VIP

Column: medi-100-e24435.nxml--Unnamed_9
Caption: their associations at the protein level (Fig. 4A). As shown in the PPI network, **1**  Top 10 genes by nine ranked methods respectively in cytoHubbaEPCSSTPRLVIPBRS3SLC2A2AVPR1BGDNFCHRM2UCN3HRH4
Genes (10): AVPR1B, BRS3, CHRM2, GDNF, HRH4, PRL, SLC2A2, SST, UCN3, VIP
